Source: Rummagene, which extracts columns of genes from supplementary tables. Genes are given as human symbols even where the study used another organism, and not in the table's order.

Genes (23): UBASH3B AZI2 TAB3 TRAF1 IKBKG IKBKB TRAF6 BIRC3 CYLD RIPK1 TRADD TRAF3 BIRC2 TBK1 CHUK TAB2 TAB1 RNF31 TRAF2 SPATA2 IKBKE SHARPIN TANK
Column: pnas.2117175119.sd08.xlsx-Peptide_Table-BNPAGE_no_DUB; pnas.2117175119.sd08.xlsx-Peptide_Table-BNPAGE_plus_DUB

Genes (23): IKBKG TAB2 TAB1 TRADD TBK1 BIRC2 AZI2 RBCK1 TNF TNIP1 SPATA2 BIRC3 TRAF3 TNFRSF1A TAX1BP1 TRAF6 SHARPIN RIPK1 IKBKB TRAF2 RNF31 CYLD CHUK
Column: pnas.2117175119.sd08.xlsx-BNPAGE_no_DUB_Skyline_Output-Gene_Name_Primary; pnas.2117175119.sd08.xlsx-BNPAGE_no_DUB_Prot_Intensit-Name_used_in_this_study

Genes (24): TNFRSF1A TRAF3 RNF31 TAB2 SHARPIN IKBKG RIPK1 TBK1 BIRC2 TAB1 TAX1BP1 SPATA2 BIRC3 AZI2 TRADD IKBKB TNF TRAF2 RBCK1 TRAF6 TNIP1 MAP3K7 CYLD CHUK
Column: pnas.2117175119.sd08.xlsx-BNPAGE_no_DUB_Skyline_Output-Name_used_in_this_study; pnas.2117175119.sd08.xlsx-BNPAGE_no_DUB_Prot_Intensit-Gene_Name_Primary

Genes (25): TRAF3 CYLD TAB2 RBCK1 TBK1 RNF31 TAB1 SHARPIN MAP3K7 CHUK TAB3 IKBKG TNF AZI2 TNIP1 TNFRSF1A TRADD TAX1BP1 WRNIP1 TNFAIP3 RIPK1 TRAF6 IKBKE BIRC2 UBASH3B
Column: pnas.2117175119.sd08.xlsx-BNPAGE_plus_DUB_Skyline_Output-Gene_Name_Primary; pnas.2117175119.sd08.xlsx-BNPAGE_plus_DUB_Prot_Intensit-Gene_Name_Primary

Genes (24): IKBKG WRNIP1 TAB2 TNFRSF1A CYLD TRAF3 TRAF6 TNIP1 TAB1 TAX1BP1 CHUK RBCK1 TNFAIP3 UBASH3B TBK1 AZI2 IKBKE TRADD SHARPIN TAB3 TNF RNF31 BIRC2 RIPK1
Column: pnas.2117175119.sd08.xlsx-BNPAGE_plus_DUB_Skyline_Output-Name_used_in_this_study; pnas.2117175119.sd08.xlsx-BNPAGE_plus_DUB_Prot_Intensit-Name_used_in_this_study

Genes (23): TRAF6 TNFRSF1A TBK1 MAP3K7 TRAF3 RBCK1 IKBKB TRAF2 SHARPIN WRNIP1 CYLD TRADD SPATA2 UBASH3B TAX1BP1 TAB2 CHUK TNIP1 BIRC2 TAB1 IKBKG RNF31 AZI2
Column: pnas.2117175119.sd05.xlsx-Statistical_Evalution-Unnamed_1

Genes (22): TAX1BP1 TNIP1 AZI2 TRAF6 UBASH3B CHUK TRAF3 RBCK1 CYLD BIRC2 TRAF2 TAB2 SPATA2 WRNIP1 TRADD RNF31 TNFRSF1A TBK1 SHARPIN IKBKB TAB1 IKBKG
Column: pnas.2117175119.sd05.xlsx-Statistical_Evalution-Unnamed_2

Genes (1915): SDF4 FGF2 ADAR DMAC2 SENP3 HNRNPH1 RPL3 UQCRC2 UTP4 RFC5 CEP55 RPL7 OSMR FKBP3 PIK3C2A TNPO1 AFAP1 ZC3H4 S100PBP RDH11 THOC3 NSMCE3 CAAP1 EIF3D PLEC CCDC86 PCBP2 AGK SPATS2L MPHOSPH10 XRCC1 VDAC2 CORO1C EXOC5 NDUFB10 HBA1 RPS2 PSMD6 LACRT COX16 VIRMA EXOSC1 MRPS2 ACTN3 H1-4 COPG2 ATP1A1 PNPT1 RPS10 SACK1H ZMYND8 CALM1 ATP6V0D1 NOL6 HNRNPUL2 PRPF38A H2AC21 TPM4 PSMD2 HMGA2 PFKFB2 TPI1 INA SMARCA5 NCOA4 ITPRID2 H4C1 FLOT1 GAPDH CFAP20 FASTKD3 MYRF MED22 PSPC1 CTSD TAX1BP1 SF3B3 SNRNP40 PTBP2 EWSR1 PAK1IP1 NOP2 RPS13 TNFRSF10B PPIH HNRNPLL HBB TAGLN2 POLR2L LTBR KDM1A CDKN2AIP ABI1 DCTN1 ORC2 GNB1 LSM8 MRPL57 TIMM9 HNRNPA1L2 IK NUP85 SH3BGRL3 ARPC5L PFKFB3 PGD HSPD1 IARS1 SPTLC1 PSMA1 TIMCC KIF21B SCYL2 UMPS PSIP1 MAP7D2 MRPL54 PRDX4 PRPF8 UPF1 LRWD1 H2AX TAF4 PRPF6 PSMD4 GPRC5C HNRNPA0 PCNP BMPR1A YWHAZ SNRPB RIOK1 PNN LGR4 CTNNA1 ZC3HAV1 NDUFS6 GPRC5A SNRNP70 PGK1 SART1 DECR1 RBBP7 SLC7A5 NUP155 NUCKS1 MAPRE1 PPIA RRP8 TASOR U2AF2 RPN1 MAX GRSF1 NIFK RPS3 DNAJC8 IMP4 NR3C1 MYO10 YTHDF1 NOM1 NDUFS8 USP7 SSH1 EZR PUM3 VAPA EIF4G1 YWHAB CSTF2 GSTP1 ACTBL2 VANGL1 AHCY RBMXL1 TCEA1 CYFIP1 DHX9 CNOT1 AP2M1 KHSRP TPM3 NCLN YWHAH RPS27 KNOP1 STRAP VPS28 DNAJC9 PML MDH2 CYP24A1 ELOB NUP160 PABPN1 NEMF LMNB2 GNAI3 SHARPIN KHDRBS1 DAPK1 SCD CLTB KIF2A MICU1 PFKP STAMBPL1 TNFAIP2 G3BP1 RBBP4 PKP1 LYPLA1 BANF1 DDX21 CYB5B RSF1 NDUFAB1 LTBP1 COX7A2 FASN ARGLU1 CSDE1 SMC2 RELA NDUFV2 RBM19 CPSF4 UQCRB HDX SUPT5H SRSF7 RAB35 EPN1 LAS1L PSMC3 TIPIN ADGRG6 OGT RALY G3BP2 MRPL23 NUMA1 PCMT1 HNRNPR PRPF40A STT3A PRC1 SERBP1 TSLIG3A WDR7 TRAM1 RPL36 CHMP1A DR1 COX5A AP1B1 CCDC9 RBM47 AAK1 SNRPC PLRG1 IVNS1ABP RBM25 SSB S100A6 CYLD ELOC PRDX3 CDC42BPA PDZD11 HMGN1 MYO5A SND1 MRPL47 MYO1D PLCD3 HINT1 SYNM ZNF326 DYNC2H1 PPIL4 CTNNBL1 ERH EPRS1 RPP40 DHX30 FLNA TUBB4B PGM5 MCM3 INTS2 ZCCHC8 CCT7 SLC25A5 HSPB1 AKR1B1 NOL11 MTCH2 XPO1 PRKRA MYL6 PJA2 NUP58 FSCN1 ACTN4 TRAF3 RANGAP1 CDC26 AHNAK2 RRAS MATR3 EIF3B MYO1C TRIM25 LRP10 DCUN1D3 TFRC TXNDC12 TTC7A PCBP1 CLIP2 NMT1 S100A8 RPSA RRP1B CDC27 ANXA5 CAPRIN1 PPP1CA HTRA2 FLNB PTGES NT5E RBMX PTBP3 PAF1 NUP50 HSPA5 ATP5IF1 CLTC PMF1 VPS35 LRRFIP2 U2SURP VDAC3 CNTN1 TOMM22 NUMB YEATS4 SF3B1 AP3S1 SMARCE1 PSMA6 SF3B6 RPA1 EIF2S1 DPYSL2 CRIM1 MTDH IKBKG FCF1 CPSF2 RPS16 CETN3 NUP188 PARP1 CALR RAB10 LUC7L NUP107 LARS1 WDR74 S100A10 TMX3 RPL36A SPTA1 PLD1 TUBB RPS9 GAPDHS RPS8 GOLGA2 POLR1A SNU13 RBMS2 REPS1 SRP14 SERPINB12 HTATSF1 GRWD1 HMGN4 PHF14 SRSF11 SSBP1 SFPQ CHCHD6 CHMP2A MAP3K7 MT-CO2 EIF4H FMR1 NDUFS1 TOP1 AIFM1 UGDH MAGED1 TPP2 HNRNPA3 GHITM EIF4A1 SRC CPSF7 GAK ITM2B RPL19 SLC16A1 RBM45 LMO7 ATP5PO EHMT1 DNAJB4 AAAS CTSB UTP14A SAFB COPA IMPDH2 ARPC4 FHL2 NFKB1 SRPK2 PRP4K ALDH3B1 BRD4 XRCC6 DDX42 CALU PSMC1 HSPA1L GLO1 TFAP4 NAP1L1 SLU7 GDI2 SNRPA1 KRI1 SLC25A1 RBM42 CPSF3 RBM34 CBX3 TAF15 PTS RPP25 NHP2 RPS19 GNAQ RPL14 TNRC6B PHF5A APOBEC3B UCHL1 SNRPD3 XRN2 UQCRH CPT1A CANX PPA1 DDOST RBCK1 CTNNB1 CRIP1 RBMX2 IGF1R CAP1 CALCOCO1 SNRPF PARK7 EIF2S3 NLE1 ZNRD2 SLC27A2 USP10 RPL21 MYADM TENT4B NES PALLD NUP88 MYH10 CCDC12 GTF2I GNB4 NOL7 GNG12 DDX52 POLDIP3 FMNL2 FUBP3 PAWR CAV1 LIMD1 NUFIP2 ANAPC1 FAM107B CHUK ITGB1 POLR2I RBM5 RNF213 STAU2 STMN1 PPP1CC NPM3 DHX36 NIP7 PTGES3 SRSF3 SRSF10 RBBP6 DARS1 AATF CHMP2B YWHAQ SEC61A1 FKBP4 SRSF9 TXNL1 PNISR AP2B1 SUB1 MYBBP1A UQCRC1 SRRM2 PSMC2 CPSF1 DTX2 MEN1 CEBPZ PSMA4 CDK1 ATAD2 NOP53 KIRREL1 PNO1 FAM120A PDXK RPL18A TGM3 GLG1 DRG1 CSTF3 RPL7A TAB2 WDR43 RPL18 ZNF185 CA12 FASTKD1 ZFR LRPPRC WDR12 CGN NCBP2 DYNLRB1 HNRNPDL CALCOCO2 BMS1 SAP18 MFGE8 ALDH1L1 DLAT DCD SYNE1 DDX56 PSMD9 CENPV TBL1XR1 TUBB3 MRPS27 HP1BP3 FIP1L1 SMAD3 ARPC2 RPP38 CPM PKM ACOT9 ATAD3A ATP6V1C1 USP15 CMAS MYL6B MRPL11 PSMD12 SPTBN1 RB1CC1 PDIA3 POLR1C MTREX CBLL1 ALDOA EXOSC7 SPECC1 NUP214 BOP1 RPRD1B SFSWAP WDR55 LGALS3 SPATA16 ACBD5 OSBPL8 KIAA1586 DENND1A NDUFA10 MVP PHGDH MARCKS LIMCH1 MPHOSPH6 MIF SMC6 EXOC4 LAMB1 SMC3 TALDO1 SKP1 HDLBP HSPA8 SLC25A11 HNRNPC PSMB7 ATP5PD TCP1 ILF3 DLD TOR4A ATP5MK FCHO2 RPS3A EPHA2 GPKOW NXF1 EPN2 EXOSC3 S100A16 CAV2 TIA1 WDR33 HSP90AB1 PHRF1 C1orf35 CAVIN2 SYNRG USP39 ATP5F1D RRP12 ARPC1B WDR83 TJP1 DNAJC1 MACROH2A1 CSK FXR2 EIF3C BRI3BP RNF149 KPNA2 BTF3 ABT1 MRPS18B SYT13 UACA PSMC6 FCGBP LGALS8 MAP1B RRP1 STEEP1 HMGA1 HEXIM1 TRIM39 MDN1 RPS14 RAN PPIL1 GPATCH4 ERBIN NUCLEOLIN DMTN GTF3C5 ZC3H11A MYH9 RPL34 PHC2 RPLP2 USF2 NASP LGALS3BP EEF2 XAB2 CPSF6 ATP2B1 BCAS2 RAVER1 PDCD6IP HIP1R DDX51 UTP25 HSPA9 NUDT16L1 COTL1 DNAJC11 SMU1 SRRT UTP3 MCU CLNS1A WDR77 ACSL5 HPGD BAIAP2L1 RAB2A PPP1R9B CENPK TFCP2 CYC1 TRIM21 TOR1AIP1 PSMD3 CAST ACTR5 GEMIN6 ROCK1 CMBL KIDINS220 PLS1 RPP25L RUVBL2 ACTR2 HDGF ABCF1 SERPINE1 ATP5PF MPRIP DCTPP1 FAM32A NFKBIB WTAP ARID1A SERPINB3 RBM15 KARS1 GPATCH8 DEK COL18A1 RPL17 ATP6AP1 RPL22L1 MIA2 ACTL6A PLP2 VCP MELTF HNRNPK TM9SF3 GOLGA3 UTP15 SON PCID2 MET AHNAK POLR2D GNL3 CACTIN ENO1 LDHB POP4 TAF5 SGPL1 WBP11 DYNLL1 EXOSC2 NEXN H2BC26 POLR2E PPIL3 CDSN PSMD1 AGFG1 DCAF1 VDAC1 TPD52 GPS2 NR0B1 CWC22 LSM14A SF3B2 USP9X CD151 CD58 AP2A1 CAPZA1 PRDX1 NSMCE1 PRKDC NDUFA7 C12orf43 CLIP1 DDX43 PKP2 NCBP3 RPL26 AQR IMMT GFPT1 NUP133 KIAA1671 NUDC NUP42 CTNND1 NUP98 IPO7 CTBP2 OXA1L BSG ATP6V1G1 PRPF19 SF3A3 WNK1 STX6 H1-10 PHB2 EIF2B4 FNBP4 SBSN ZCCHC7 CHP1 ZRANB2 CASP14 RPS27A PLS3 AGR2 PPM1G ACTN1 NOP14 SLC35F6 FAM133B IGF2BP2 EIF2AK2 MRTO4 TIMM44 DCAF13 TGFBR2 KCTD2 POLR1D TUBB6 PRKCSH DNAJB6 HNRNPU ATF1 AP2A2 SNRPE CDC42BPB STOM NDUFA12 CHTOP CIAO2B MACF1 GCLM MYEF2 RAD50 KPNB1 AIMP2 PPWD1 TECPR1 FAU PHB1 HNRNPF DNAJC10 XRCC5 PPP2R1A TRAF6 HSPA2 SLIRP GATAD2B RPS5 COL14A1 ZDHHC5 PLOD3 PUF60 GPC1 DIABLO LTF CETN2 SNRPD2 THOC1 UBA1 PXDN PSMB2 TUFM SURF4 DHX16 RBM14 RANBP10 PRR4 RBM12B VASP MOB2 SFN RALA MLEC SLC3A2 RPS20 ASPH SYMPK ANXA2 CDC73 CORO1B CDC37 RAB34 PRMT5 BCAP31 EDC4 TNFAIP3 NONO DKC1 SUDS3 CDC23 PGAM5 PKP3 AKAP8L AARS1 AGRN DYNC1LI2 LDHA CD2BP2 C10orf88 NOSIP APOD SF3B4 NCBP1 HSBP1 DDX17 VIM SUMO1 PCM1 HDGFL2 TKT PDGFA MRPS28 MUCL1 HNRNPA2B1 MEAF6 RAB5C NUDT21 DSG2 MTX2 IGF2BP3 CCAR2 NUP37 NIPSNAP2 GNAI2 UBASH3B EXOSC9 RPS15 TAF12 RPL38 PDLIM7 CHAF1B TMA7 ZC3H14 SLC25A3 API5 NOP10 RBM8A ATP1B1 SEC61B NFYB ZC3H18 DAB2 RBM28 IMP3 VARS1 RPP14 PRDX6 ATP5F1B ABLIM1 NCAPD2 UBL5 DHX37 MAK16 RPL31 STRN EAPP PRPF31 NVL HIP1 RPS24 GTF3C2 LSM12 CTR9 WDR3 TPM2 CAPN2 RPL12 RPS6 MCM2 COA3 PSMA5 XPR1 RPS28 PTBP1 CNP PSMB3 ZMAT2 RSL24D1 TMOD2 DPM1 SLC12A2 WRNIP1 EIF4E NOC2L NOLC1 RPS12 MMS19 PBK SCRIB ODR4 KLHL7 NOL10 ATP6V1E1 QPCT DNAJC13 TNF RCL1 CBX1 LMNA ALDH3A1 EHD2 CSTF1 CLU TXN NDUFA13 YTHDF2 IL33R PLPP2 EIF3L GTF3C4 STRN4 CFL2 DDX1 NAP1L4 HSD17B10 LAMA5 RAC1 PPP1R12A TIMM10 TNS3 LGALS7 AMOTL1 PSMB4 PSMD8 SDE2 IKBKE RPA3 TRA2B CALML5 FANCI RANBP2 THRAP3 UNC45A SLC25A6 RIOX1 CREB1 ATP6V1A ACTR3 NOP16 PRDX5 ARF5 DHCR24 IST1 DDX47 MLF2 CYCS PSMA3 POLR2B SRSF8 PSMA2 SNAP29 ACVR1B AHSA1 EXOSC8 RPS27L ANPEP SEC16A CWC15 SPOUT1 NCAPH RTN4 BASP1 RFTN1 HDGFL3 COIL TWF1 EXOSC10 RRS1 CCAR1 KPNA4 TUBB2A EIF3I PDIA4 LYZ NOC3L EPB41L1 PSMB1 BZW2 UTP18 NDUFS3 HUWE1 TNFRSF1A RPS23 ITGA3 FBXO25 DDX50 FXR1 RPL29 AKR1C2 SNTB2 POLR2H ITPR3 BCLAF1 RBM22 HNRNPL PRMT1 GANAB GULP1 CMSS1 LARP7 GOLGB1 SCGB1D2 PSMC5 EIF6 HNRNPM UBAP2L LUC7L2 MYO5C HNF1B TNFRSF10A DDB1 SURF6 DSG1 RNPS1 PPP1R18 EMD TBL2 MRE11 CCT8 RAD23B CIZ1 OPTN PRPS1 LEO1 IWS1 PAICS NEO1 TRIP6 TEX10 NOP9 MRPS26 FBXL13 HNRNPH3 HNRNPUL1 SRSF4 PPIE EIF5B SLC7A11 FKBP9 CKAP4 SPIN1 TGFBR1 MCM6 ACAP2 RPF1 ESF1 RRAS2 SRSF1 KIF23 RPRD2 KIF5B ANXA4 APMAP DSC1 URB1 RPLP0 PHF6 EEF1D TXNRD1 CHCHD3 LRRC59 LSM3 SLTM CCT2 ECM1 RPL5 THOC7 WDR1 CHD4 ILF2 H1-2 WDR18 JAK1 URB2 RPL13 PWP2 RMP64 EPS8 ITCH RIPK1 ARPC3 NOC4L POR PPAN CNOT12 SARNP MYO18A DDX27 CDCA7L FOSL2 DHX35 CALD1 SYNPO EIF4B DST SPINDOC UTP20 NSF THOC6 EIF3K LGALS1 RPL13A RNH1 SMARCA2 SUPT16H SRFBP1 IGF2BP1 RPF2 RBM10 MAP4 SKA1 SF3A1 RTCB MAP7 LARP1 UTP6 SNRNP27 DDX6 GIGYF2 PELP1 USP36 PFN2 MSN MRPL43 PDIA6 DIRAS2 HACD3 NOP58 SF3B5 RACGAP1 ANP32A CSE1L ANAPC16 SDC1 SLC25A13 C1QBP MNAT1 SLC25A22 RSRC2 SFXN1 DHX8 EIF2B5 GPATCH1 PI4KA RFC2 CACNA2D1 TMED9 AZGP1 NOL9 CELF1 NOVA2 PABPC4 POF1B SPECC1L PSMD13 NSMCE4A TMEM200B RPL10 DHCR7 MRPS7 MKI67 GGCT CCDC71L EIF3H TRIM27 TIAL1 RUVBL1 SQSTM1 ATXN2 RPL35A DDX54 SAMM50 LASP1 NCKAP1 POLR1B DYNC1H1 TFE3 NCOA5 ENY2 ACLY SNAP23 HSPA4 EXOSC5 STIP1 SAFB2 FBL TMX1 RPL36AL EPS15 SMARCD2 CCDC88A HSP90AA1 PALM2AKAP2 DNAJA2 RBM39 MTUS1 STK38L S100A4 BST1 TUBA4A CASK NUP54 DNAJA1 FAF2 ANXA1 CDC5L PPP2R2A YLPM1 TOP2A APEX1 SEC13 NPM1 MTHFD1 XTBD1 TRAFD1 S100A13 LIMA1 CAPZA2 KRR1 QKI NDUFV3 DOCK7 EMG1 EFR3A PTMA HSPH1 BZW1 RPL24 S100A11 GTPBP4 RSL1D1 RPL23 ATP6V1F HSPE1 SVIL ARF4 CIRBP GPI ISY1 EDIL3 SCAF11 RDX ACADVL P4HB ATRX EIF2S2 RAD21 LAMC1 S100A9 ARF6 RBM3 ADRM1 LSM4 CCT3 NRP2 TBL3 SYF2 RCC1 ERLIN1 EIF3G AFG2A RPL4 BIRC3 SNRNP200 PDHB ATIC SNRPA IQGAP1 RANBP1 DSTN SACK1G PRNP AP2S1 STRBP HSPBP1 DDX39B AKAP8 FLII RPL8 TMPO GSR SQOR RAI14 GNB2 LRRFIP1 CD109 CD99 PPP1R9A DDX10 TNIP1 PAIP1 CLTA LSM2 CSNK2A2 CFL1 SPINT2 COMMD2 RAB1A MTA2 JUP RPL27 MRPS22 MCM5 KPRP SRRM1 NSA2 S100P GLIPR2 CRNKL1 CKAP5 PRKAR1A CSTB CSTF2T ADD1 TPR RPS18 PYM1 FUS TANK CWC25 STK38 RALBP1 PABPC1 MYO1E RRP7A ELAVL1 RPS11 MISP HMOX1 TIMM50 TFAM FLOT2 SLC25A10 SLC2A1 RPN2 PDCD11 BOLA2 RPL9 ERGIC1 FABP5 GMPS ATP6V1H NDUFAF3 SSR1 RFLNB TGM2 C8orf33 HNRNPH2 PWP1 SF1 NKAP TPM1 KCTD5 PPP1CB FTL DAD1 EIF3A FAT1 WWP2 EFTUD2 AIMP1 SREK1 RBPMS ARCN1 ALDH3A2 TCERG1 DNAJB1 SF3A2 SLC4A4 COPB1 SYNCRIP PEPD RBM17 SRSF6 DYNC1LI1 NCCRP1 FADS2 TRAF2 COX5B PES1 H1-5 MYCBP GPRC5B RARS1 TBK1 NDUFA8 MOV10 EBNA1BP2 CD44 PDLIM1 CASC3 NUP205 TRA2A PARP4 NKRF G6PD ANKFY1 POLR1G MGA CAVIN1 RO60 CAVIN3 RBM4 CAPNS1 LIN7C SLC12A7 PRPSAP1 MED4 PFDN2 SAP30BP INF2 EEF1G DDX3X PSMD14 DDX41 GNA13 PTGR1 AURKB RTRAF NUP35 NUP43 RPL28 COPB2 SPTAN1 TFIP11 RACK1 NFYC DCTN2 BUB3 ITGAV RAE1 DBNL DIMT1 NUP93 TAB3 TMED2 TXNL4A HDAC2 NGDN SRP9 PDE8A SHKBP1 SIPA1L3 YBX1 CLINT1 BIRC2 DNAJB12 PFN1 MYO1B DDX20 ALDH1A1 KRT1 YTHDC1 WDR75 STAU1 AXL PHIP TCEAL4 IKBIP NUP62 MTX3 RPP30 PPL VCL NDUFB11 CSTA IKBKB CALML3 DNAJA3 TRIM28 NDUFA2 ADI1 AMD1 PEBP1 PAFAH1B1 POP7 EFHD2 LSM7 PALM PPIB DDX18 EXOSC4 EHMT2 RCN2 KRT6B GSDMA NAT10 TBC1D10C SDCBP ABCC2 CHAMP1 PRPF3 SMC4 TAB1 WDR36 ERC1 MFAP1 WDR46 PPM1B NSMCE2 PRDX2 MTFR1 TERF2IP PLXNB2 MAGT1 S100A7 SNRPB2 TFG MYO6 LMNB1 POP1 TRIOBP RPS4X NOP56 RPS29 DYNC1I2 EIF3F BYSL TRADD ERLIN2 CAT LRP12 AKR1B10 RPS21 SH3BP4 H1-0 TARDBP MRPS15 LCN1 SMARCC1 RPS7 WDR82 OTUD4 CLIC1 RRP9 HDAC1 CDC40 C11orf98 GTF2F2 RPS15A EIF3E HEATR5B SNW1 PDF RCOR1 SMARCC2 COX6C CSNK1A1 PRKAG1 SMNDC1 GNL2 AP3B1 PPP6R1 DBN1 ATP6V1B2 KPLCE PSMD11 DDX5 BMP2K RRBP1 PSMD7 HNRNPD MRPL12 SSRP1 LYN SLC20A1 RPL11 DROSHA CDC16 TMOD3 SLC1A5 YWHAE BRIX1 DSP ZNF207 NQO1 CCT4 PDLIM5 COPRS RPL35 RPL27A FTSJ3 BAG2 EEF1E1 RPL10A REXO4 ADNP NDUFA5 CDC42 CBX5 NLRP2 ALYREF SFXN3 ARRDC5 PARP12 CCT6A PLG DPY30 LUC7L3 ATP5F1A HADHB KRT18 EIF4A3 VRK1 PSMC4 BAG3 HMG20A THOC5 TMCO1 RSRC1 HNRNPA1 CCT5 ATP5ME TBC1D15 CSNK2B RING1 POLR2A STOML2 PRPSAP2 POLR2G CRIP2 SRSF2 CHRAC1 RRP15 CTTN HSD17B12 LUZP1 PICALM DHX15 COXFA4 YES1 SUPT6H DDX24 PLEKHG3 PA2G4 MRPS31 PQBP1 TBCB RPA2 RPL23A PPP2CA GTF3C3 EEF1B2 MLLT11 E2F7 LARP4B CSRP1 EXOSC6 LACTB CD59 RP2 POLR1F HSP90B1 PRPS2 YBX3 PSMB6 DDX23 KTN1 RPL15 RPS25 ETFB HEATR1 TWF2 NIPSNAP1 DDX46 BLMH MGST2 SUPT4H1 VAPB LLPH FKBP1A HCFC1 ARPC5 ATP2A2 U2AF1 METAP1 STAG2 CENPB FBXW11 RPL22 DNTTIP2 KCTD17 UBTF SRSF5 PSMB5 DLST MCM4 PPIG ACTR6 HADHA RNF2 HNRNPAB NTPCR GCN1 RPL6 SUGP2 GNA11 RCN1 SPATA2 ARL6IP4 SRP72 PCNA EPS15L1 ARPC1A MSI2 GNG5 TLN1 CHERP CAPZB COX4I1 LAMTOR1 RPL7L1 RAB7A TCOF1 POLR2C MAGED2 ZNF638 POLR2K RNF31 TSR1 ATP5F1C SEH1L RPL30 BLVRB ABCC1 PAXBP1 PACSIN3 ACIN1 TECR GEMIN2 NDUFV1 FUBP1 MYLK MAT2A ARG1 EGFR PARN TXNDC17 DLG5 PPHLN1 ATP5PB LIG3 NRF1 MYOF KIF11 CLEC16A NME1 LSM6 SNRPD1 YWHAG PRPF4 ATXN2L SMC1A CAD GAR1 RNF20 RPL32 NT5C2 TRAF1 LARP4 GRB2 SLAIN2 PSMD5 CD55 PSMA7 SCAF1 GNAI1 RBBP5 KANK2 COX6B1 DAZAP1 UBE2I CHMP4B FTH1
Column: pnas.2117175119.sd03.xlsx-Statistical_Evaluation-Unnamed_1

Genes (15): SHARPIN IKBKG RIPK1 TAB2 TRADD RNF31 SPATA2 TNFRSF1A CHUK BIRC2 IKBKB CYLD RBCK1 TAB1 TRAF2
Column: pnas.2117175119.sd12.xlsx-AQUA-Gene_Name

Genes (17): IKBKG CYLD TNFRSF1A TAB1 SHARPIN RIPK1 TRADD IKBKB CHUK TANK SPATA2 RBCK1 TBK1 RNF31 TAB2 TRAF2 BIRC2
Column: pnas.2117175119.sd12.xlsx-IBAQ-Gene_Name

Genes (26): RNF31 IKBKG TRAF6 TAB1 RIPK1 SPATA2 WRNIP1 BIRC2 TNIP1 CHUK TRADD TAX1BP1 TAB3 UBASH3B TAB2 TRAF3 BIRC3 RBCK1 SHARPIN AZI2 TNFRSF1A TRAF2 TBK1 TANK CYLD IKBKB
Column: pnas.2117175119.sd11.xlsx-Protein_Amount_Lysate-Unnamed_0; pnas.2117175119.sd11.xlsx-Protein_Copies_Cell_Lysate-Protein

Genes (24): WRNIP1 TAB3 IKBKB SPATA2 TAB1 RIPK1 IKBKG CHUK TNFRSF1A CYLD BIRC3 TRAF2 SHARPIN TRAF6 BIRC2 TNIP1 RNF31 TBK1 TAB2 AZI2 TAX1BP1 RBCK1 TRADD TRAF3
Column: pnas.2117175119.sd11.xlsx-AP_Recovery_Fraction-Protein_ID

Genes (997): SF3B3 PELP1 ACAP2 INA EEF2 LYN PSMD8 TPM4 HNRNPA1L2 RPL8 GCN1 H1-5 RUVBL2 TGM2 RPS27A UBA52 P4HB TCOF1 PGAM5 S100A6 MYO18A MELTF SLC7A5 HMGA1 RBM10 PSMC6 RPL26 PPP2R1A PSMD11 CCT7 CHERP MYO19 VDAC3 UTP15 GLG1 HNRNPA3 PSMD4 LUC7L2 RPL4 EIF2S3B RALY TLN1 CALML5 RPL7A PARP1 TOP1 QPCT MAK16 SF3A3 SBSN ARF1 PSMD12 FLNA SLC25A11 ATP5PO NAP1L1 WDR77 PPIL3 FXR2 ACTN4 PSMD13 DHX9 STAMBPL1 PPP1CB RPS27L RAE1 MTDH FLOT1 IGF2BP1 EIF3F MPRIP LUZP1 PDIA6 HNRNPDL NT5C2 CCAR2 PABPN1 ARGLU1 PABPC1 RP2 RPS26 SNRPA PSMD3 KTN1 RTN4RL2 RBM4B HSPD1 EEF1B2 LIMA1 GSPT2 PTPRS WRNIP1 AKR1B10 PLEKHG3 MYO1E VCP TPI1 MYL12A LMNB2 ARPC4 RPL35A G6PD RPLP0 SLC12A2 TBL3 TUBA8 SREK1IP1 DDX21 KHDRBS1 PSMC2 RPS4X GPC1 GNB4 MTREX GNG5 RPL28 STOM MTX2 DENND1A TKT INF2 RAC1 HNRNPU MYO6 HPX MYLK TAB1 CLNS1A LARP1 PTPRF REST TIMM50 TCEAL4 CD109 CYB5B H2AC14 HNRNPAB TUBA3C CAD YBX3 PHB1 CSNK2A1 GTPBP4 GNAI1 CAVIN1 BMS1 ACLY ZFR EXOSC6 CALD1 TNIP1 UQCRC2 ACTB SNRPD1 DDX17 MARS1 DYNC1I2 HIP1R PFKFB3 IARS1 PSMA4 FADS2 NUP62 IGF2BP3 TPM1 HNRNPR SLTM RPL10 RP9 RAP2C TCIRG1 RAI14 KRT6B SQSTM1 SIPA1L3 SLAIN2 MYH10 ITPR3 PTMA FTSJ3 NAT10 YWHAQ TGM3 RPL18 GNAQ PYM1 AP2M1 HNRNPH1 HNRNPD SFPQ PCBP2 CALM2 DPYSL2 RPL36 RPL24 CAPRIN1 SMC4 TMPO HNRNPA2B1 GPRC5A PDIA3 LGALS1 RPS21 FAT3 ALDH3A2 KIF5B DDX3X ABCF1 RPN2 CWC25 EEF1A1 RALA RPS14 SPECC1L DSG2 RRAS2 IQGAP1 SNAP23 HSPB1 STOML2 ANPEP LARS1 NONO RPL21 PRPS1 ACTG1 RDX ZRANB2 YWHAG CAP2 KHSRP FUS HADHB AKR1C2 RPL38 PSMD1 PRKDC CHCHD3 LASP1 PDE8A DST UTP18 MYO1B SRSF4 OTUD4 RAN DCD IKBKB ILF2 EIF3C RRBP1 TUBA4A ATP5PD BIRC3 RRAS CNOT12 PKM IPO9 SNRPN PRPF40A RPS7 ATP5F1B DDOST HSPH1 TUBA1C SOAT1 CMBL RFC3 PSMB7 MCM3 S100A10 PSMA3 ADAR SLC25A1 TWF1 DDX1 CCT2 PCMT1 AHNAK AP2A1 SDC1 RPS20 PAWR H2AC6 DHX35 EIF4A3 VIM PNN WDR12 TCEAL2 PRDX6 PRPF31 CANX TNF MYL6 EPB41L2 HNRNPF RBM17 TUBB4B RPL27A GOLGB1 OGDHL ZC3HAV1 TNPO1 RAB5C CYBRD1 TUBB4A HSPA8 IVNS1ABP RARS1 DARS1 COXFA4 PLS1 DDB1 EIF3D RAB11B ILF3 PPP1CA ACTR2 SRSF1 USP15 MIB2 EXOC4 SMC2 ACTN1 PSMC4 GNA11 RRP12 PPP1CC AP2B1 AIMP1 ZYX HSPA1A CPSF6 EIF2S3 PRRC2C YWHAE E2F7 SF3B4 ATP6V0A1 ARHGAP21 GULP1 GSTP1 DAPK1 ELAVL1 RPL12 SART1 SVIL C11orf98 DDX24 GAPDH UBB PRPS2 DNAJC13 PPP1R12A QKI SLC3A2 ALDOA FBL PSMD6 RPS27 CCT8 CORO1C HNRNPA1 LGALS8 PUF60 FMR1 SF3B1 MYO5A CALM3 C1QBP MAP1B PSMA6 EIF2S2 RPS9 PACSIN3 TMOD3 RPS3 H2AJ PPP1R9B COX4I1 MYO5C DNAJA2 EPHA2 RNF213 DYNC1LI2 TMSB4X U2SURP ADI1 SRSF3 MAT2A EIF3CL TRIM21 DYNC1H1 FHL2 ERGIC1 CYFIP2 SRP14 H2AC7 RPS29 H3-4 GNAI2 SLIRP ALDH1A1 SPIN1 SLC25A3 ACTA2 PARP4 AKR1C3 RBM39 RPS19 VAPA STIP1 PSMB6 MACF1 PKP3 ITPRID2 PGAM1 CTNND1 CCT6A RPL23A ERH DDX46 ACIN1 XRN2 TBK1 RPS23 EGFR TANK UBC PSMC1 DLST DYNC1LI1 RAB35 RIF1 MOB1B UBASH3B PRPF8 FMNL2 MAGED2 ATP2B1 ATP5PF MRPL12 PHGDH AIMP2 CTTN UGDH SRSF7 RPS10 RPL3 TRAF6 H3-5 DNTTIP2 RPL23 FAF2 HADHA NOLC1 ERLIN2 DBN1 YTHDF2 ATP5F1D JAK1 HMOX1 ANXA2 HNRNPH3 ADD1 EPN1 MISP MAP7 EPRS1 PDCD11 PSMB5 NOP56 RPL10A GNB1 PPP1R9A CHCHD6 CNP NPM1 TGFBR2 RPS8 EEF1D PSMC3 FLII CBX1 RPL10L RPL15 PSMA1 FABP5 DDX18 SSR4 ATP2B4 FAM32A RPL6 RBBP7 ATP5PB GNAI3 DYNLL2 PGAM2 RPS12 LRRC59 SNRPA1 C4A PRPSAP1 PSMD2 LAMTOR1 CAT DLD CCT3 TRADD S100A4 GNL3 CHMP4B NUMA1 SRSF11 LRP10 TNFAIP3 RPL14 PSMD14 HIP1 ACTR3 KNOP1 H2AC20 LGR4 HSPA9 NGDN SNRNP70 HDX RPS17 GPATCH1 QPCTL KIF23 RPSA H1-0 OGDH FUBP3 ATP5F1C MRPS26 CYFIP1 SRPK3 IMPDH2 AKR1B1 HNRNPUL2 LSM4 COPA CSNK2A3 DDX27 TPR ARL6IP4 USP9X SPTBN1 TRIM28 ZC3H14 LMO7 AP2S1 HNRNPUL1 FXR1 CHUK RCN2 FMNL1 ITGB1 SRC ALDH1L1 BANF1 RPL35 HACD3 SYNPO RBM25 NT5E TMCO1 DKC1 TPM3 TAX1BP1 ABCG2 CIRSR ASPH QARS1 RPL7L1 CCDC88A RPS16 GPRC5C POLR2E CHP1 MYL9 KARS1 NSA2 IPO7 NOP2 EZR AMD1 PICALM EMD XRCC5 WDR83 OGT CAPZA1 CALM1 DYNLL1 MAP4 TAF12 PRPF38B ACTR1A TAB3 RNPS1 SAFB SF1 EIF5B XRCC6 ARPC5L CEBPZ RSRC1 TUBA1B PPM1B HSPA4 LSM14A NKAP PSMB3 RPL18A YWHAZ RPL27 ARCN1 CCT5 HNRNPK RPS15 PCBP1 ANXA1 CKAP5 HNRNPA0 RAP2A RPS6 SAFB2 EIF5A MPHOSPH10 S100A9 SEMG2 NIP7 ZNF185 STAU1 U2AF1 RPS28 HSPA5 ZNF326 SRSF2 RIPK1 EIF5A2 RPL5 GNB2 RPL36AL TUBA3E RPS2 MOB1A RPS18 DLG5 FLOT2 RPL29 H1-2 TRAM1 CAPZB NOP58 PSMB2 CALU SERBP1 LRPPRC SLC25A4 MGA PKP1 SHARPIN JUP CDC42BPA CTNNA1 NCKAP1 SRSF10 DSG1 RAB11A UCHL1 NCAPH OPTN RPL19 H2AZ1 RPS13 CAV1 EFHD2 CA12 OBI1 SNRPD2 SYNCRIP SLC25A5 ARF3 BMP2K PRPF19 RBM14 LDHB FAM120A CKAP4 H2AC25 ODR4 HNRNPM EEF1A2 PPP1R18 TUFM SPINDOC MYCBP CD44 CLTC EEF1E1 TRAF3 LAS1L PSMC5 CLTA RSL1D1 RPL31 RTN4 PRPS1L1 SON CFL1 TUBA1A SEC61A1 TRA2B RPL13 ARPC1B MYBBP1A WDR43 ATP6V0D1 DAB2 YTHDF1 SCD CBX3 SERPINB12 NKAPD1 ATP2A2 PPIG TCP1 FAU AGR2 THRAP3 G3BP1 SRSF9 GOLGA3 MVP HSP90AB1 EEF1G TGM1 SNRNP27 OSBPL8 SF3A1 YLPM1 HSPA2 TAF1A PIK3C2A FCGBP MACROH2A1 TAF4 SLC25A6 RPL13A SEMG1 BAG2 HDAC6 NKAPL ATP5F1A TNS3 SIPA1L1 SSRP1 LDHA RPL32 EIF6 SPATA2 PFKFB2 SEC16A CLTB IKBKE EIF3B HEATR1 ABLIM1 YES1 HNRNPL BCLAF1 CCAR1 SPECC1 SURF4 LRRFIP1 CAPNS1 PRMT5 RAB10 H2AZ2 ALDH3B1 HUWE1 PSMB1 SPTAN1 GEMIN4 MATR3 GNG12 PSMB4 PSMA2 UBTF STK38 DEK STK38L DDX41 FYN RPS15A KIAA1671 SUPT16H LOC102724594 CTNNB1 STAT3 CBX5 EIF3E TNIP2 RAB1A CAPZA2 NME2 SEC61B TOP2B NUP98 DDX54 SUN2 TXN RANGAP1 CFAP20 ALYREF MT-CO3 RPN1 SF3B2 CDC42BPB SAMM50 DSTN PHB2 RPS5 PTGES DSC1 PRMT1 RPL7 EPB41L1 BCAP31 HYCC1 RBM8A HKDC1 GOLGA7 ENO1 SUB1 RBM4 RPL17 RBCK1 COPRS U2AF2 MYO10 ATP2B3 PLEC NTPCR LTBP1 ESF1 TECR KIF11 LUC7L3 EIF4G1 H2AC12 CACNA2D1 ANKFY1 YWHAB ERLIN1 SYNE1 EBNA1BP2 HSP90AA1 PFKP GTF2I PRNP TAB2 EFTUD2 ATP6V1G2 FAM133B NQO1 EIF5AL1 CLINT1 RPL34 SNRNP200 ATP6V1G1 PSMA5 SLC39A7 PTPRD FUBP1 RPL22 MOB2 EIF3A TFRC MYL12B ACTC1 LMNB1 CFL2 ARPC3 MAP3K7 PSMD7 RUVBL1 EFR3A KPNA2 RPS25 ARPC2 CORO1B PTBP1 IMMT B2M HTRA2 DSP ATP2B2 PRPSAP2 SRSF6 ACTA1 DNAJA1 NUP93 RPLP2 VDAC1 GNAS DDX5 CCT4 SNU13 RIOK1 RB1CC1 SNRPB CNTN1 CDSN RBMXL1 ACTG2 IKBKG CYLD SRRM2 HSP90B1 PGRMC1 SNRPD3 ATP1A3 RBMX SNRPB2 TUBB ATP6V1A SRRT RPS11 MFAP1 HSPE1 NUCLEOLIN FASN RPS3A PTS PRDX1 RRS1 PGD SRPK2 UPF1 POLR2C YBX1 CSE1L PI4KA RSRC2 BRIX1 PRPF6 ATP1A1 PABPC4 SLC2A1 FLNB YTHDF3 DIABLO WDR1 EIF4B DDX3Y RPS24 GSPT1 BASP1 PPIA MSN MSI2 NAP1L4 TAGLN2 H1-10 EIF2S1 TRAF2 AXL SFN TXNDC12 PSMA7 VDAC2 DHX15 UACA MYO1C HNRNPC RNF31 KPNB1 PAXBP1 TJP1 RPL11 AP2A2 TUBA3D ZNRD2 BIRC2 LMNA PPHLN1 WDR18 PLCD3 CAVIN2 CALR HSPA1B
Column: pnas.2117175119.sd07.xlsx-Statistical_Evaluation-Unnamed_1

Paper: PMC9546619 (part 1 of 2)
